Source: Rummagene, which extracts columns of genes from supplementary tables. Genes are given as human symbols even where the study used another organism, and not in the table's order.

Genes (5): NTF3 BDNF GDNF BCL2 NGF
Column: fnins-16-914344.nxml--Name
Caption: over night at 4°C. The relevant information about all primary antibodies was listed in **Table 1**  The relevant information of the primary antibodiesBaxBcl-2NGFNT-3BDNFGDNFβ-actin

Paper: PMC9489947
